Source: Rummagene, which extracts columns of genes from supplementary tables. Genes are given as human symbols even where the study used another organism, and not in the table's order.

Genes (180): ABCE1 ABCF1 ACTN4 ADD1 ALDH16A1 ALDH18A1 ANXA2 APIP ATAD3A ATXN2L CACYBP CAPRIN1 CAPZA1 CAPZA2 CAPZB CAST CCDC6 CCT2 CCT3 CCT4 CCT6A CCT7 CCT8 CD4 CDK1 CDKN2AIP CNN2 DARS1 DCPS DDX6 DIAPH1 DNAJC9 EEF1D EEF2 EFHD2 EIF2B1 EIF3A EIF3B EIF3D EIF3E EIF3L EIF5B ESYT1 FKBP15 FKBP4 FKBP8 FLII FNBP1 FRG1 G6PD GAPDH GARS1 GART GFPT1 GPHN GSR GSTO1 HCCS HCFC1 HCLS1 HDLBP HLA-A HLA-C HMGCL HMOX2 HNRNPH1 HNRNPK HSP90AA1 HSP90AB1 HSPA4 HSPA8 HSPD1 HSPH1 IBA57 IFI35 IL16 IMPDH2 IREB2 ITGAL KHSRP KIF2A LACTB LCP1 LDHB LMNA LONP1 LRRC59 LRRFIP1 LSP1 LUC7L2 MAP4 MTAP MYH9 NAA10 NAE1 NASP NECAP2 NFKB1 NFKB2 NHERF1 NPM1 NUDCD1 OGFR OLA1 PAICS PALM2AKAP2 PDCD6IP PFAS PFKP PGK1 PLIN3 PLPBP PMPCB PPA1 PPA2 PPP3CB PPP5C PRDX1 PRDX4 PSMC4 PSMD1 PSME1 PSME2 PSME3 PTBP1 PTPN11 PTPRC PUS7 RAB11FIP1 RANBP3 RBBP4 RFTN1 RNMT RPIA RPL4 RPLP0 RPN1 RPS18 RRM1 SAFB SARNP SASH3 SEMA4D SEPTIN6 SERBP1 SHMT2 SIT1 SLC25A12 SLC25A13 SLC3A2 SMAP2 SMNDC1 SND1 SP100 STAT3 STAT5A STAT5B STIP1 STRAP TACC3 TAP1 TAP2 TDP1 TLN1 TMPO TRAP1 TRMT61B TSNAX TWF2 TXLNA UBA1 UBA52 UBAP2 UBXN4 UQCRC2 VARS1 VDAC2 XRCC6 XRN2 YWHAQ
Column: Table_1.xlsx-IBAQ_values-Protein
Caption: and four other enzymes of the glycolytic pathway were also highly oxidized ( **Supplementary Table S1**)  Click here for additional data file

Paper: PMC9794734
